Paper: PMC7578862 (part 2 of 3)
Source: Rummagene, which extracts columns of genes from supplementary tables. Genes are given as human symbols even where the study used another organism, and not in the table's order.

Column: JCMM-24-11874-s008.xlsx-PCOS_m6A_peaks_annotation-Unnamed_3
Caption: and 3405 m6A peaks were identified in the controls and PCOS patients, respectively (Table **S4**)  Table S4  Click here for additional data file
Genes (1951): A4GALT, AACS, AAK1, ABAT, ABCA4, ABCB1, ABCC1, ABCC4, ABCC6, ABCG1, ABHD12, ABHD17B, ABL2, ABLIM2, ABR, ABTB3, ACBD5, ACER2, ACKR5, ACOT7, ACSL6, ACTN2, ACTN4, ACYP2, ADAM10, ADAM12, ADAM7, ADAMTS12, ADAMTS13, ADAMTS16, ADAMTS19, ADAMTS2, ADAMTS20, ADAMTS6, ADAMTSL1, ADAMTSL3, ADAR, ADARB1, ADARB2, ADCY9, ADGRB1, ADGRE3, ADGRG1, ADGRG4, ADGRL3, ADGRV1, ADK, ADNP, ADRA1B, AFAP1, AFF1, AFF2, AFF4, AFG1L, AGAP1, AGAP5, AGBL1, AGBL4, AGFG1, AGO2, AGPAT3, AGRN, AGTRAP, AHCTF1, AK2, AKAP17A, AKAP6, AKR1A1, ALDH1A2, ALDH3B2, ALG13, ALK, ALPK2, ALS2, AMER1, AMMECR1L, AMPH, ANAPC7, ANGPT1, ANKDD1A, ANKLE2, ANKMY1, ANKRD11, ANKRD33B, ANKRD44, ANKRD7, ANKS1A, ANKS1B, ANO1, ANO2, ANO4, ANTXR2, ANXA2, ANXA4, AOAH, AOPEP, AP1AR, AP1G1, AP2A2, AP3B1, AP3D1, AP3M1, AP4S1, APBA1, APBA2, APEH, APP, APPBP2, APPL2, AQR, ARAP1, ARB2A, ARF6, ARFGEF2, ARGLU1, ARHGAP20, ARHGAP24, ARHGAP32, ARHGAP5, ARHGEF10, ARHGEF16, ARHGEF18, ARHGEF33, ARHGEF4, ARID4A, ARID5B, ARK2N, ARL13B, ARL15, ARMH3, ARMH4, ARSB, ARSK, ASAP1, ASAP2, ASCC2, ASCC3, ASIC2, ASMTL, ASPSCR1, ASTL, ASTN2, ATAD2B, ATE1, ATF2, ATG4C, ATOSA, ATP10A, ATP11C, ATP12A, ATP2B2, ATP4A, ATP7A, ATP8A1, ATP8A2, ATP8B1, ATP9B, ATXN1, ATXN10, AUTS2, BAALC, BABAM2, BACE2, BACH2, BAHCC1, BAIAP3, BAK1, BANK1, BAZ1B, BAZ2B, BCAT1, BCL2, BCL2L13, BCL9L, BCO1, BDNF, BHLHE40, BICC1, BICRAL, BIRC6, BLTP1, BLZF1, BMAL2, BMP2, BMPR1B, BNC2, BOD1L1, BORCS5, BPHL, BPNT2, BPTF, BRCA2, BRD10, BRINP1, BRSK2, BTBD8, BTBD9, C10orf90, C12orf42, C12orf56, C13orf46, C16orf95, C18orf63, C1GALT1, C1GALT1C1, C1QTNF4, C4orf50, C8orf74, CA10, CABCOCO1, CABIN1, CABLES1, CACNA1A, CACNA1B, CACNA1D, CACNA1H, CACNA2D2, CACNA2D3, CACNA2D4, CACNB4, CACNG5, CADM2, CADPS, CADPS2, CALCR, CAMK1D, CAMK2A, CAMK4, CAMKMT, CAMSAP3, CAMTA1, CANX, CAP2, CAPN9, CARD18, CARF, CARMIL1, CASKIN2, CAST, CASZ1, CATSPERB, CATSPERE, CBFA2T3, CBX8, CC2D1A, CC2D2A, CCAR1, CCDC141, CCDC148, CCDC186, CCDC28A, CCDC6, CCDC60, CCDC61, CCDC66, CCDC73, CCDC77, CCDC88C, CCDC93, CCN5, CCNY, CCR3, CCSER1, CCSER2, CD200R1, CD28, CD2AP, CD5, CDC14A, CDC25B, CDC42BPB, CDC50A, CDH11, CDH12, CDH18, CDH19, CDH2, CDH20, CDH23, CDH4, CDH5, CDH6, CDH7, CDH8, CDK14, CDK17, CDK19, CDK5RAP2, CDK6, CDK8, CDKAL1, CDNF, CDV3, CDYL, CEBPD, CECR2, CELF4, CENPP, CEP131, CEP170B, CEP290, CEP295NL, CEP41, CEP43, CERKL, CFAP299, CFAP45, CFAP46, CFAP47, CFAP54, CFAP58, CFAP95, CFLAR, CHAF1A, CHCHD6, CHD5, CHD9, CHKA, CHL1, CHM, CHMP1A, CHRM3, CHRNA4, CHRNB1, CHST9, CHSY3, CLASP1, CLCN4, CLDN10, CLIP2, CLMP, CLOCK, CLSTN1, CLSTN2, CLYBL, CMIP, CMKLR2, CMSS1, CNBD1, CNKSR2, CNOT9, CNTLN, CNTN1, CNTN4, CNTN5, CNTN6, CNTNAP2, CNTNAP5, COA1, COBLL1, COG5, COG8, COIL, COL18A1, COL19A1, COL22A1, COL23A1, COL25A1, COL27A1, COL28A1, COL4A1, COL4A2, COL4A3, COL4A5, COL4A6, COL5A1, COL5A3, COL6A1, COLEC12, COLGALT2, COPG2, COPS8, COQ5, COQ8A, CORO2A, COX6B2, COX7B2, CPA5, CPA6, CPEB3, CPNE4, CPS1, CPT1A, CRAT, CREB5, CREBBP, CRISPLD2, CRK, CRLF2, CRMP1, CROT, CRPPA, CSF2RA, CSGALNACT1, CSMD1, CSMD2, CSMD3, CSNK1D, CSNK1G1, CSNK2A1, CSRNP3, CSTA, CTDSPL, CTNNA2, CTNNA3, CTNND2, CTPS2, CUBN, CUL2, CUL4B, CYFIP2, CYRIA, DAAM1, DAB1, DAB2IP, DAGLA, DAO, DAPK3, DBX2, DCAF1, DCAF5, DCAF8L1, DCBLD1, DCC, DCDC1, DCDC2B, DCLK1, DCLK2, DDC, DDX23, DEAF1, DENND4C, DEPDC5, DGKB, DGKH, DGKI, DHCR7, DHRSX, DHX32, DHX33, DHX9, DIAPH3, DICER1, DIDO1, DIP2B, DIP2C, DIS3L, DIS3L2, DISC1, DISP3, DLC1, DLEC1, DLG2, DLG3, DLGAP1, DLGAP2, DMD, DMGDH, DNAH11, DNAH14, DNAH17, DNAH2, DNAH7, DNAH9, DNAI1, DNAI7, DNAJC1, DNAJC13, DNAJC5, DNAJC6, DOCK1, DOCK10, DOCK3, DOCK4, DOCK5, DOK6, DOP1B, DPP10, DPP6, DPY19L1, DRC10, DRC3, DROSHA, DSCAM, DST, DTHD1, DTNA, DTNB, DTNBP1, DUSP15, DVL3, DYM, DYNC1I1, DYNC2H1, DYNC2I1, DYSF, DZIP3, E2F1, E2F3, EBF1, EBF2, EBF3, ECE1, ECHS1, ECM2, ECSCR, EDA, EDIL3, EEFSEC, EFCAB10, EFCAB11, EFCAB12, EFCAB13, EFHC2, EFL1, EFNA5, EGFR, EGLN1, EHF, EHMT1, EIF2B3, EIF2S3B, EIF3E, EIF4G3, EIPR1, ELAVL4, ELF1, ELF2, ELF5, ELFN1, ELMO1, ELP4, EML1, EML5, EMP2, ENAM, ENDOG, ENDOV, ENKUR, ENO2, ENOPH1, ENTREP2, EPB41L2, EPB41L3, EPB41L4A, EPB41L5, EPGN, EPHA3, EPHA4, EPHA8, ERAP1, ERBIN, ERC1, ERC2, EREG, ERG, ERI1, ERI3, ERICH1, ERN2, ERP44, ESR2, ETNK1, ETNPPL, ETS1, ETS2, ETV1, EVA1A, EVA1C, EVC, EVI5, EXD1, EXOC3, EXOC4, EXOC8, EXT1, EXT2, EYS, F10, F2RL2, FAM107A, FAM120A, FAM135B, FAM167A, FAM168A, FAM171A1, FAM184B, FAM186A, FAM53A, FAM53B, FANCC, FAR2, FAT1, FBLN1, FBN2, FBXL17, FBXL2, FBXL3, FBXO36, FBXO8, FBXW8, FCHSD2, FCRL6, FCSK, FDX1, FEM1C, FER, FETUB, FGF12, FGF14, FGGY, FHDC1, FHIP1A, FHL3, FHOD3, FIBCD1, FIGN, FILIP1, FILIP1L, FLT4, FMN2, FMNL3, FNBP1, FNDC1, FNDC7, FOCAD, FOSB, FOXD2, FOXN3, FOXO1, FOXP1, FOXP2, FPGT-TNNI3K, FREM1, FRMD3, FSIP1, FSTL5, FTO, FUCA1, FUT4, FUT8, FXR2, FYB1, FYB2, GAB2, GABPA, GABPB1, GABRB1, GABRG3, GAD2, GAK, GALNT17, GALNTL6, GAPVD1, GAS2, GBE1, GBX1, GCC1, GDF10, GET4, GFM2, GFRA1, GFRA3, GGT7, GHR, GHSR, GIGYF2, GIN1, GIT2, GJA3, GK, GLDC, GLI2, GLI3, GLIPR1, GLIS1, GLP1R, GLRA2, GMDS, GMEB2, GNA12, GNAQ, GNGT1, GNPDA1, GNPDA2, GOLGA3, GOLGA6L2, GOLM1, GORASP2, GPBP1, GPC4, GPC5, GPI, GPM6A, GPNMB, GPR137B, GPR141, GPR143, GPR149, GPR158, GPR176, GPR26, GRB10, GRB2, GREB1, GRHL3, GRIA1, GRIA4, GRID1, GRID2, GRIK1, GRIK3, GRIN2A, GRK3, GRM1, GRM3, GRM4, GRM6, GRM7, GRM8, GRTP1, GRXCR1, GSK3B, GTF2E2, GTF2IRD1, GUCY1B1, H2BC15, H2BC6, H3C7, HARS1, HBE1, HBG2, HCN1, HDAC11, HDAC4, HDAC8, HECW1, HECW2, HEG1, HEPHL1, HERC2, HERC4, HERC6, HERPUD2, HESX1, HGH1, HIRA, HIVEP1, HIVEP2, HIVEP3, HLCS, HLF, HLX, HMCN2, HMGB4, HMGCLL1, HNF4A, HOXA6, HPCAL1, HPRT1, HPSE2, HS3ST3A1, HS6ST1, HS6ST3, HSF2BP, HTR2C, ICA1, ICA1L, ICAM3, IDE, IER5L, IFT52, IFT56, IFTAP, IGF2BP2, IGF2BP3, IGF2R, IGSF1, IKZF1, IL16, IL18R1, IL1RAPL1, IL1RAPL2, IL36G, IL4R, IL9R, ILDR1, ILDR2, ILRUN, IMMP2L, IMPA2, IMPG1, INIP, INPP4B, INPP5B, INS-IGF2, INSC, INSIG2, IP6K2, IPO9, IQCJ, IQCJ-SCHIP1, IQGAP2, ISG20L2, IST1, ITCH, ITFG1, ITGA11, ITGA9, ITGB6, ITPK1, ITPR1, ITPRID1, IYD, JAK2, JAKMIP1, JAKMIP3, JAM3, JARID2, JHY, JMJD1C, JMY, JPH1, JPH4, JUN, KALRN, KANK1, KANK2, KAT14, KATNAL1, KCNAB1, KCNG3, KCNH1, KCNH5, KCNH7, KCNH8, KCNIP1, KCNIP4, KCNJ6, KCNK1, KCNK10, KCNK17, KCNK2, KCNK3, KCNMA1, KCNMB2, KCNN2, KCNN3, KCNQ1, KCNQ2, KCNQ5, KCNU1, KCNV2, KCTD8, KDM2B, KDM3A, KDM4A, KDM4B, KDM5D, KEAP1, KHDRBS2, KIAA1549, KIDINS220, KIF11, KIF18A, KIF1A, KIF1B, KIF5A, KIF5C, KIF6, KIFAP3, KIR3DL1, KIRREL3, KISS1, KLC1, KLC2, KLF18, KLF7, KLF8, KLHDC4, KLHL1, KLHL32, KLHL36, KLHL42, KLHL9, KLKB1, KMT2B, KMT2E, KNDC1, KPNA1, KREMEN1, KRR1, KSR2, KYAT1, L3MBTL4, LACTB, LAMA2, LAMB4, LARGE1, LASP1, LATS2, LCLAT1, LCN10, LCN12, LCORL, LCP1, LEF1, LEPR, LFNG, LGR6, LHFPL2, LHFPL3, LIMCH1, LIMD1, LINC02210-CRHR1, LINGO1, LINGO2, LIPC, LMF1, LMLN, LMO7, LMTK1, LMX1A, LNPK, LOC124900286, LOC400499, LOXHD1, LOXL4, LPCAT1, LPP, LRBA, LRCH2, LRCH3, LRFN2, LRIT3, LRP1, LRP1B, LRP2, LRP5, LRP8, LRPAP1, LRPPRC, LRRC20, LRRC28, LRRC31, LRRC53, LTBP1, LTBP4, LUC7L3, LURAP1L, LUZP2, LYPD6, LYST, M1AP, MACF1, MACROD2, MAD1L1, MAGEB10, MAGI1, MAGI2, MAK, MAML3, MAMLD1, MAN2B2, MANBA, MANF, MAOA, MAP1B, MAP2, MAP2K7, MAP3K19, MAP3K21, MAP3K3, MAP4, MAP4K4, MAP6, MAPK1, MAPK10, MAPK14, MAPK8, MAPK8IP3, MARCHF1, MARCHF10, MARCHF11, MARCHF3, MARCHF6, MARCHF9, MARCO, MARK2, MAST4, MATCAP1, MBD6, MBNL2, MBOAT1, MBOAT2, MC1R, MCC, MCF2L, MCM6, MCOLN2, MCPH1, MCTP1, MDGA2, ME3, MECP2, MED16, MED23, MEGF10, MEGF11, MEI1, MEIKIN, MEIOB, MEIS2, METTL15, METTL16, MFAP3, MFHAS1, MGAM2, MGAT4D, MGRN1, MICAL3, MICU2, MIMS1, MINAR1, MINDY2, MITF, MLIP, MLLT10, MLLT3, MMP15, MMP16, MMP25, MMP26, MN1, MNAT1, MOBP, MON2, MORC4, MORN2, MPP4, MPRIP, MRAP, MROH5, MROH6, MROH8, MRPL37, MRPL46, MRTFB, MSANTD4, MSH4, MSRA, MTDH, MTMR1, MTNR1B, MTSS1, MTUS1, MTUS2, MUC12, MUC16, MUC2, MUC3A, MUC4, MUC5AC, MUC7, MYCBP, MYLK3, MYO10, MYO16, MYO18B, MYO5B, MYO7B, MYO9A, MYPN, MYRIP, MYZAP, NAAA, NAALADL2, NACC2, NALF1, NBAS, NBEA, NCALD, NCKAP1, NCKAP5, NCOR2, NDC80, NDE1, NDST3, NDST4, NDUFA9, NDUFB9, NEB, NECTIN2, NEK11, NEK7, NEK9, NELL1, NF2, NFASC, NFE2L1, NFE2L2, NFIA, NIN, NKAIN2, NKAIN3, NKD1, NLGN1, NLGN4X, NLK, NLRC4, NLRP11, NME7, NMNAT1, NOBOX, NOCT, NOL10, NOVA1, NOX3, NOX4, NPAS3, NPEPPS, NPFFR1, NPHP4, NPR3, NPY5R, NR1H4, NR3C2, NR5A2, NRBP2, NRCAM, NRG3, NRK, NRXN3, NSMCE2, NSRP1, NTM, NTMT2, NTN1, NTN5, NTRK2, NUFIP2, NUP210L, NUP35, NXPH1, OASL, OBSL1, OCA2, OCLN, ODAD2, OGDHL, OGFR, OGN, OLFM1, OPCML, OPHN1, OPRM1, OR2T1, OR51B5, OR52D1, OR7D4, OR9Q1, OSBPL10, OSBPL6, OSBPL8, OSTN, OTOG, OTOGL, OTUD4, OTUD5, OTUD6B, OVCH1, P3R3URF-PIK3R3, PABIR3, PACRG, PACSIN2, PAFAH1B1, PAIP2B, PAK1, PAK2, PAK5, PALLD, PAN3, PAPPA, PAPPA2, PARD3, PARD3B, PARK7, PATJ, PATL1, PAX5, PAX6, PAX8, PBLD, PBRM1, PBX1, PCBP3, PCCA, PCDH7, PCGF3, PCGF5, PCLO, PCM1, PCSK2, PCSK5, PDE11A, PDE1A, PDE1B, PDE4D, PDE7A, PDE7B, PDE8B, PDF, PDIA5, PDK3, PDPN, PDSS2, PEBP4, PEPD, PEX5L, PGAP1, PHACTR3, PHF10, PHF20, PHF21B, PHF7, PHKG2, PI4KB, PIAS4, PID1, PIK3C2G, PITPNB, PIWIL2, PIWIL4, PJA1, PJA2, PKD2, PKIB, PKN2, PKP2, PLA2G4A, PLA2G4E, PLA2G4F, PLA2R1, PLAC1, PLCB1, PLCB4, PLCL1, PLD5, PLEKHA2, PLEKHA4, PLEKHA7, PLEKHG1, PLEKHG4B, PLEKHG7, PLEKHH1, PLEKHM1, PLET1, PLSCR3, PLVAP, PLXNA4, PML, PNISR, PNPLA1, POFUT2, POLR1A, POU2F1, POU6F2, PPFIA1, PPFIBP1, PPM1D, PPM1E, PPM1K, PPP1R12A, PPP1R12B, PPP1R14C, PPP1R3B, PPP1R3F, PPP1R42, PPP1R9A, PPP2CA, PPP2R2D, PPP2R3C, PPP6R2, PPP6R3, PRDM10, PRDM15, PRDM16, PRDM8, PRELID2, PREP, PREX2, PRICKLE1, PRKAG2, PRKAR1B, PRKCA, PRKCB, PRKCE, PRKCI, PRKD1, PRKG1, PRKN, PRORP, PRPF6, PRR16, PRSS16, PRSS23, PRSS58, PSD3, PSEN1, PSIP1, PSMB7, PSME4, PSTPIP1, PTAR1, PTBP3, PTER, PTGFR, PTGFRN, PTK2B, PTK6, PTP4A1, PTPN21, PTPRD, PTPRF, PTPRG, PTPRJ, PTPRM, PTPRN2, PTPRO, PTPRT, PUM1, PUM2, PVALEF, PWWP2B, PXDN, PXDNL, PYHIN1, QTMAN, RAB11FIP3, RAB11FIP5, RAB1A, RAB20, RAB30, RAB37, RAB3IL1, RAB40B, RAB5C, RABL6, RAD21, RAD51B, RAD52, RAD54L2, RAF1, RAG2, RALA, RALGPS1, RALGPS2, RAP1GAP2, RAP1GDS1, RAPGEF6, RARRES1, RASA1, RASA3, RASGRP1, RASGRP3, RASSF6, RASSF8, RBBP6, RBFOX1, RBL1, RBM10, RBM12B, RBM25, RBM47, RBMS3, RBP3, RCBTB1, REDIC1, RELCH, RELL1, REPS1, REPS2, RERE, RGL1, RGS16, RGS6, RGS7, RGS7BP, RIC3, RICTOR, RIGI, RILPL1, RIMS1, RIMS2, RIT2, RLF, RNF103-CHMP3, RNF13, RNF144B, RNF146, RNF168, RNGTT, RNLS, RNPS1, ROBO1, ROCK1, ROR1, RORA, RPAIN, RPGR, RPH3AL, RPS29, RPS6KA2, RPS6KA3, RPS6KA4, RPS6KA5, RPS6KB1, RPS6KC1, RPTOR, RPUSD2, RRAS2, RSRC1, RTF1, RTKN2, RTN4, RTN4R, RTN4RL1, RTTN, RUFY4, RUNDC1, RUNDC3B, RUNX1T1, RYR2, S100P, SACK1G, SAMD11, SAMD12, SAMD5, SAMHD1, SAMSN1, SAMTOR, SBF2, SBK1, SBNO2, SCAI, SCAPER, SCFD2, SCG3, SCHIP1, SCMH1, SCN3A, SCNN1D, SCUBE1, SDCCAG8, SDF2, SDHC, SDK1, SDK2, SDR42E2, SEC11C, SEC13, SEC24B, SEC31B, SEH1L, SEL1L2, SEMA3E, SEMA3G, SEMA4C, SEMA5A, SENP6, SENP7, SEPHS1, SEPTIN2, SEPTIN7, SEPTIN9, SERGEF, SERINC2, SERINC5, SERPINA9, SERTM1, SESTD1, SEZ6L, SFMBT2, SFTPB, SFTPC, SGCD, SGCE, SGCG, SGCZ, SGF29, SGIP1, SGSM1, SH2D1B, SH3PXD2A, SH3PXD2B, SH3RF1, SH3RF2, SH3RF3, SHCBP1, SHCBP1L, SHISA9, SHOC2, SHROOM2, SHROOM4, SIK2, SIK3, SIMC1, SIN3A, SINHCAF, SIPA1, SIRT3, SLA, SLAIN1, SLAMF7, SLC10A7, SLC12A2, SLC12A6, SLC12A7, SLC13A3, SLC15A4, SLC16A2, SLC20A2, SLC22A2, SLC22A23, SLC22A7, SLC23A2, SLC25A21, SLC25A26, SLC25A36, SLC25A4, SLC25A43, SLC26A4, SLC26A8, SLC28A1, SLC34A1, SLC35C1, SLC35D1, SLC35D4, SLC38A10, SLC39A11, SLC39A8, SLC44A5, SLC4A4, SLC4A5, SLC5A1, SLC5A10, SLC5A4, SLC5A7, SLC5A9, SLC6A14, SLC6A17, SLC6A4, SLC7A11, SLC7A14, SLC9A7, SLCO1B3-SLCO1B7, SLCO1C1, SLCO4A1, SLFN11, SLIT1, SLIT2, SLIT3, SLTM, SMAD2, SMARCC1, SMC1B, SMIM35, SMIM8, SMOC2, SNCAIP, SND1, SNPH, SNTB1, SNTG1, SNX19, SNX24, SNX25, SNX32, SOBP, SOCS6, SORBS2, SORCS1, SORCS2, SOS1, SOWAHC, SOX13, SOX5, SOX6, SP100, SPACA3, SPAG17, SPAG4, SPAG6, SPAG9, SPARCL1, SPATA1, SPATA13, SPATA3, SPATA6, SPATC1, SPATS2L, SPEN, SPHKAP, SPIDR, SPMIP9, SPOCK3, SPON2, SPOP, SPOUT1, SPRED2, SPRTN, SPSB4, SPTLC3, SRBD1, SRCAP, SRCIN1, SRGAP1, SRGN, SRI, SRP54, SRPX, SRRM4, SSBP2, SSBP3, ST3GAL3, STAG1, STAP1, STARD10, STARD13, STARD9, STK17B, STK35, STK39, STK4, STK40, STON1, STON1-GTF2A1L, STX2, STX8, STXBP4, STXBP5L, STYX, SUGCT, SULF1, SUMF1, SUZ12, SV2C, SVIL, SVOPL, SYN3, SYNDIG1L, SYNE3, SYNJ2, SYNPO2, SYNPR, SYNRG, SYT1, SYT14, SYT9, SYTL5, TAB3, TACC2, TAF4, TAF8, TAFA1, TAFA5, TAL1, TBC1D16, TBC1D19, TBC1D22A, TBC1D30, TBC1D31, TBC1D5, TBC1D8, TBC1D9, TBCK, TBL1X, TBL1XR1, TBPL1, TCAF1, TCEA3, TCF12, TCF4, TCF7L1, TCFL5, TDP1, TDRD12, TECTA, TEKT1, TERT, TET1, TET3, TEX26, TEX29, TEX46, TFEB, TFEC, TFR2, TG, THAP3, THAP4, THAP9, THEMIS, THPO, THRB, THSD4, THSD7A, THSD7B, TIAM2, TIMM50, TIMP2, TIMP3, TLK1, TLK2, TLL1, TLN2, TM2D1, TM4SF1, TMBIM4, TMC1, TMCC2, TMEM117, TMEM132B, TMEM132C, TMEM132D, TMEM132E, TMEM135, TMEM14B, TMEM156, TMEM164, TMEM181, TMEM203, TMEM229B, TMEM232, TMEM252, TMEM62, TMF1, TMPRSS2, TMSB4Y, TNFRSF10B, TNFRSF13C, TNFRSF14, TNIK, TNKS, TNNI3K, TNR, TNRC18, TNRC6A, TNS1, TNS3, TNXB, TOR4A, TOX2, TP53I11, TP73, TPM4, TPO, TPST2, TRAF3IP3, TRAPPC9, TRDN, TRIL, TRIM14, TRIM24, TRIM37, TRIM55, TRIM56, TRIM66, TRIO, TRIP12, TRMT11, TRPC7, TRPS1, TRPV3, TRRAP, TRUB1, TRUB2, TSBP1, TSGA10, TSHZ2, TSPAN12, TSPAN4, TSPAN8, TSPAN9, TSPEAR, TTC23L, TTC28, TTC34, TTC6, TUBD1, TUBGCP2, TULP4, TUSC3, TUT7, UBALD1, UBE2F, UBE2J1, UBE2K, UBE2O, UBE2R2, UBE3C, UBN2, UBR1, UBR3, UBR4, UBXN2A, UCN3, UFD1, UGGT1, UGT8, UIMC1, ULK1, ULK4, UMODL1, UNC13B, UNC13C, UNC5A, UNC5C, UNC5D, UNK, UPF2, UPF3A, UPP2, USH2A, USP12, USP30, USP32, USP34, USP35, USP43, USP54, UTP20, UTP4, UTRN, VAMP4, VAPB, VCF2, VCL, VCPIP1, VEPH1, VKORC1L1, VNN1, VPS13A, VPS13C, VPS13D, VPS37B, VPS8, VRK2, VSIR, VTI1B, VWA8, WAC, WARS1, WASHC4, WDFY3, WDR18, WDR33, WDR6, WDR72, WDR81, WDR86, WNK2, WNK3, WNT3A, WRAP73, WWC1, WWOX, XG, XK, XKR4, XKR5, XPNPEP3, XPO7, XRCC4, YAE1, YIPF4, YTHDF2, YWHAE, ZBED1, ZBTB16, ZBTB17, ZBTB20, ZBTB4, ZBTB44, ZBTB46, ZBTB7C, ZC2HC1C, ZC3H13, ZC3H14, ZC3H3, ZC3HC1, ZCCHC2, ZCCHC24, ZCCHC7, ZDHHC1, ZDHHC13, ZER1, ZFHX3, ZFP28, ZFP37, ZFYVE16, ZFYVE9, ZKSCAN2, ZMAT4, ZMAT5, ZMIZ1, ZMYND8, ZNF106, ZNF12, ZNF121, ZNF140, ZNF213, ZNF236, ZNF283, ZNF316, ZNF367, ZNF385D, ZNF407, ZNF431, ZNF438, ZNF443, ZNF445, ZNF507, ZNF511-PRAP1, ZNF512, ZNF532, ZNF536, ZNF544, ZNF557, ZNF594, ZNF609, ZNF619, ZNF654, ZNF674, ZNF703, ZNF708, ZNF716, ZNF772, ZNF787, ZNF804A, ZNF804B, ZNF829, ZNF83, ZNF831, ZNF90, ZNF98, ZNRF2, ZNRF3, ZPBP, ZRANB3, ZSWIM5
